Source: Rummagene, which extracts columns of genes from supplementary tables. Genes are given as human symbols even where the study used another organism, and not in the table's order.

Genes (263): ABCA3, ADAM9, ADCK5, ADGRL2, ADGRV1, AFF2, AGFG1, AGO3, AKAP13, ANAPC11, ANKMY1, AP2A2, AP3D1, ARGLU1, ARID3A, ARIH2, ASH1L, ASXL2, ATF6, ATL3, ATXN10, BAHCC1, BLTP1, BOP1, BRCA1, BRIP1, CAPN1, CARD8, CASK, CBFA2T2, CBFB, CCDC57, CCDC91, CCNF, CCNL2, CDC42BPA, CDC42SE2, CHAF1A, CHN1, CIAO3, CNOT4, CNOT6, CNTNAP2, COP1, CRAMP1, CREBBP, CSMD3, CSPP1, DBN1, DDX6, DENND1B, DENND4A, DIAPH2, DIAPH3, DIP2B, DLG2, DMD, DNM2, DOCK3, DST, EEA1, EEFSEC, EHBP1, EHMT1, EP300, ERBB4, ERC1, EXOC4, EYS, FAM13A, FAM193B, FAM234A, FANCA, FARP2, FBXL17, FBXL20, FCHO2, FCHSD2, FOXJ3, FTO, GNB1, GPATCH8, GPC6, GPHN, GULP1, HADHA, HDAC9, HDGFL3, HERC1, HNRNPR, HP1BP3, HSF1, IFT81, IL1RAPL1, INTS11, IP6K1, IQCE, ITCH, ITPR3, JOSD1, KCNT2, KDM2A, KDM6A, KIF1A, KLHDC4, KLHL11, KMT2E, KMT5B, KNL1, KNTC1, LPCAT3, LRBA, LRCH2, LRCH3, LRP1B, LSM12, LUC7L, MAD1L1, MAN1B1, MAP4, MAPK8IP3, ME2, MED14, MEIOC, MGA, MGAT4C, MPHOSPH9, MROH1, MTG1, MTMR3, NBPF1, NCAPD3, NCOA3, NF1, NFAT5, NFATC3, NHLRC2, NKTR, NPLOC4, NPRL3, NRXN1, NSD1, NSD3, OCM, OSBPL8, P4HA1, PACS1, PAFAH1B1, PBRM1, PBX3, PCMTD2, PCNX1, PDE5A, PHACTR4, PIAS1, PKNOX1, PLEC, POLDIP3, POLRMT, PPA1, PPFIA2, PPP3CC, PPP4R4, PPP6R2, PRKAA2, PRKDC, PRPF6, PTK2, PTP4A2, PTPN9, PTPRA, QRICH1, RAB11FIP3, RAB40C, RAB6A, RABEP1, RABL6, RAD54B, RALGAPA1, RBFOX2, RBM6, RNF111, RNF130, RNF213, ROBO1, ROBO2, RPTOR, RSBN1L, RTKN2, RTN3, SAE1, SBF2, SCAPER, SCMH1, SDK1, SEC16A, SEPTIN10, SFMBT1, SH3GL1, SLC38A10, SMARCC1, SNRNP70, SOX5, SPAG9, SPATC1, SPATS2, SPTAN1, SREBF2, ST3GAL3, STAG1, STARD7, STAT3, STK38, SULT2B1, TAF15, TANC2, TANGO6, TAOK1, TAPBP, TASOR2, TBC1D31, TBCD, TCF25, TFCP2, THADA, TMC1, TMEM131, TMEM87A, TNRC6B, TOP6BL, TP53BP1, TPP2, TRAF2, TRIM37, TRIP11, TTC28, TUT4, UBA2, UBE2G1, UBE2H, UBE2Q2, UBR1, UGCG, UNC13B, USP37, USP40, USP47, USP48, VPS13D, VWA8, WDR90, WDR97, WRN, YWHAE, ZC3H11A, ZC3H3, ZNF143, ZNF236, ZNF250, ZNF251, ZNF34, ZNF473, ZNF512
Column: ppat.1006316.s012.xlsx-P-values-Table_S1_Genes_identified_in_rVSV-SFTSV_selected_population_from_HAP1_screen
Caption: to identify genes that were enriched for mutations compared to the control (Fig 1C, **S1 Table**)  Genes identified in rVSV-SFTSV selected population from HAP1 screen.Gene symbol, number of independent gene-trap integrations within genes for selected and control populations, number of total integrations mapped in selected and control populations, false-discovery rate corrected p-value. Ranked by p-value.(XLSX)  Click here for additional data file

Paper: PMC5397019
